Paper: PMC5783155
Gene lists read by software from the paper's tables and supplementary files (Rummagene). Names were converted to human gene symbols, whatever the organism studied; row order is not kept.

Column: v1.xml-Table_1-Locus_Nearest_gene_s
Genes (32): KCNE2 NOS3 SORT1 LDLR JCAD PDGFD HHIPL1 PHACTR1 EDNRA TCF21 APOB BCAS3 HDAC9 WDR12 KCNK5 APOE ADAMTS7 PCSK9 PLG GUCY1A1 LIPA PLPP3 SWAP70 SH2B3 KSR2 IL6R ZC3HC1 ABO MRAS MIA3 ATP2B1 SMAD3

Column: v1.xml-Table_2-Discovery_Approach
Genes (10): LPL ANGPTL4 NPC1L1 APOA5 LDLR PCSK9 SCARB1 APOC3 CCT7 SVEP1

Column: v1.xml-Table_2-Gene
Genes (5): APOC3 PCSK9 ASGR1 GUCY1A1 LPA
